Paper: PMC12025903
Gene lists read by software from the paper's tables and supplementary files (Rummagene). Names were converted to human gene symbols, whatever the organism studied; row order is not kept.

Column: cells-14-00577.nxml-Table_3-Protein_Kinase_Abbreviation
Genes (9): AKT3, GRK2, IRAK1, JAK1, MAP2K4, MAP3K4, MAPK6, MAPK8, SGK3
